Source: Rummagene, which extracts columns of genes from supplementary tables. Genes are given as human symbols even where the study used another organism, and not in the table's order.

Genes (48): ARID3A ATF1 ATF3 BRCA1 CHD2 E2F1 E2F4 E2F6 EGR1 ELF1 ELK1 ELK4 ETS1 FOS GTF2B GTF2F1 HCFC1 IRF3 JUND KDM5B MAFF MAFK MAX MAZ MXI1 MYC NFE2 NRF1 PBX3 PML POU2F2 RCOR1 RFX5 RUNX3 SIN3A SIX5 SMC3 SP1 SP2 SRF TAF1 TBP TCF7L2 THAP1 USF1 USF2 YY1 ZNF143
Column: supp_gkw096_nar-03505-x-2015-File017.xlsx-Suppl_7A-TFs
Caption: SUPPLEMENTARY DATA

Genes (145): ACTB ALG11 APEX1 BRCA1 CALR CDC40 CWC15 CYLD DCP2 DDX41 DDX5 DHX15 DHX35 DHX38 DHX8 DICER1 DKC1 EMG1 ESS2 FRG1 FTL FXR2 HNRNPA0 HNRNPA1 HNRNPA3 HNRNPAB HNRNPC HNRNPH2 HNRNPK HNRNPL HNRNPM HNRNPR HNRNPUL1 HSPA1A HSPA1B HSPA8 ILF2 ILF3 IMP3 IMP4 KRR1 LARP4B LSM1 LSM3 LSM4 MEX3B MRPL11 MRPL18 MRPL2 MRPL28 MRPL37 MRPL4 MRPL41 MRPL47 MRPL50 MRPL51 MRPS12 MRPS17 MRPS18A MRPS18B MRPS27 MRPS30 MRPS9 MTREX NAA38 NCBP1 NHP2 NOL6 NOP56 NUCLEOLIN NUFIP1 NUFIP2 PDCD7 PHF5A PIN4 PNN PNRC2 POP1 POP5 PPIL1 PPWD1 PRPF19 PRPF38A PRPF38B PRPF8 PTBP1 RBM14 RBM25 RBM4 RBM8A RBMX RHEB RPL10 RPL13 RPL13A RPL14 RPL18A RPL23A RPL28 RPL35 RPL36AL RPL9 RPLP0 RPLP1 RPLP2 RPS2 RPS24 RPS6KA2 RPS9 RPSA RRBP1 RRP9 SF1 SF3B2 SF3B5 SLBP SMNDC1 SND1 SNRNP25 SNRNP40 SNRNP48 SNRPA SNRPD2 SNRPD3 SNRPF SNRPG SRP14 SRP19 SRP9 SRRM1 TARBP2 TNRC6B TRIM5 TTF2 TXNL4B U2AF1 UBA52 UBB UTP11 WDR3 XAB2 XPO1 YBX1 ZCCHC17 ZCCHC8
Column: supp_gkw096_nar-03505-x-2015-File018.xlsx-Target_genes_per_GO_class-RPL18
Caption: SUPPLEMENTARY DATA

Genes (111): AKAP8 ALG11 ANAPC11 ANAPC5 APC ASPM ATM AURKA AURKB BUB1 BUB3 CCNA2 CCNB1 CCNB2 CCNF CCNG1 CCNG2 CCNK CDC20 CDC23 CDC25A CDC25C CDC6 CDCA2 CDCA3 CDCA8 CDK1 CDK2 CENPF CEP162 CEP164 CEP55 CETN2 CETN3 CIT CKAP5 CKS2 DCTN2 DCTN3 DLGAP5 DMWD ESPL1 FANCA FBXO5 H2AX HAUS7 HSPA2 ILF3 INCENP KATNB1 KIF11 KIF18A KIF20B KIF22 KIF23 KMT5A KPNA2 LATS1 LFNG LMLN MAP2K1 MAPRE1 MIS12 MKI67 MLH1 MPHOSPH9 MRE11 MSH5 MYH9 NCAPD2 NDE1 NEK2 NOLC1 NUDC NUMA1 NUP43 NUSAP1 OIP5 PCNT PIM2 PLK1 PRC1 PSMC3IP RAD54B RAD54L RPA1 RSPH1 RUVBL1 SACK1D SGO1 SIRT2 SKA2 SMC3 SPAG5 SPC24 SPC25 STAG2 STAG3 SUN2 TERF1 TIPIN TNKS TPX2 TTK TUBB TUBB3 TXNL4B UBE2C UBE2I WEE1 ZWINT
Column: supp_gkw096_nar-03505-x-2015-File018.xlsx-Target_genes_per_GO_class-SEPT2
Caption: SUPPLEMENTARY DATA

Genes (478): ACAA1 ACAT1 ACD ACO2 ACSM3 ACSS2 ACTB ACTL6A ACTN1 ADRB2 AEN AIFM1 AK2 AKAP8 AKAP8L ALDH1B1 ALDH4A1 ALG11 ALKBH3 ANAPC11 ANAPC5 ANKRD28 APEX1 APP APPL1 APTX ARID4A ARL2BP ASH2L ATF3 ATF4 ATF7IP ATM ATP5F1B ATP5F1E ATPAF2 ATRIP ATXN3 BCKDHB BLM BLZF1 BMAL1 BRCA1 BRD8 BTD BUB3 CALM2 CALM3 CALR CALR3 CALU CAT CAVIN1 CBX5 CCNA2 CCNB1 CCNE2 CCNL2 CCNO CCNT1 CCT2 CDC14B CDC20 CDC23 CDC25A CDC25C CDC45 CDC6 CDCA8 CDK1 CDK2 CEBPG CENPF CFAP36 CFL1 CHEK2 CIRBP CKS1B CLOCK CLSPN COX6B1 CREM CROT CS CTNNBL1 CYCS DARS2 DAXX DBT DDB2 DDX24 DDX5 DDX50 DEDD2 DGCR8 DIS3 DKC1 DLD DNAJB1 DNAJB11 DNAJB9 DUSP6 E2F1 E2F3 E2F7 E2F8 ECSIT EDEM3 EDF1 ELL3 ELOC ELP4 EMG1 EPAS1 EPC1 ERAP1 ERCC1 ERCC2 ERCC8 ERP44 ESS2 ETFA ETFB ETV4 EXOSC1 EXOSC2 EZH2 FAM32A FAR1 FBXO5 FDXR FGF22 FH FKBP14 FOXRED2 FRG1 GATA2 GATAD2A GATAD2B GCDH GET3 GMNN GOLIM4 GRPEL1 GRWD1 GTF2A1 GTF2E1 GTF3C1 GTF3C5 H2AX H4C1 H4C3 HADH HDAC1 HDAC11 HDAC4 HDAC6 HES6 HIF1A HINFP HJURP HLX HMGB1 HMGB2 HNRNPA1 HNRNPA3 HNRNPH2 HNRNPK HNRNPL HNRNPM HNRNPR HOXB13 HSD17B8 HSP90B1 HSPA5 HYOU1 IDH3A IDH3G ILF2 ILF3 IMP3 IMP4 ING3 INTS11 INTS3 INTS4 INTS6 INTS7 IQGAP1 IVD JUN JUNB KDM2A KDM4A KDM6A KIF20B KIF23 KIF4A KPNA2 KPNB1 KRR1 LAS1L LIAS LMNA LMNB1 LMO4 LRCH4 MAEA MAML1 MAPK7 MBD4 MBIP MCCC1 MCCC2 MCM10 MCM2 MCM3 MCM5 MCM6 MCM7 MCM8 ME2 MED19 MED21 MED24 MED30 MED7 MEF2D MKI67 MMUT MORC3 MORF4L1 MORF4L2 MRE11 MRPL11 MRPL18 MRPL28 MRPL37 MRPL41 MRPL47 MRPL51 MRPS12 MRPS17 MRPS18A MRPS18B MRPS9 MTREX MUS81 MUTYH MVD NARF NAT10 NAV2 NCBP1 NCBP2 NEK2 NEU1 NF2 NFKB2 NFYA NFYB NFYC NHP2 NOL6 NOLC1 NOP16 NOP56 NPAT NR2C2 NUCLEOLIN NUDT16 NUDT21 NUFIP1 NUMA1 NUP98 NUSAP1 OAT OGG1 OIP5 OS9 OXR1 P4HB PACS2 PAF1 PARS2 PBX1 PC PCF11 PCNA PDCD11 PDHA1 PDIA4 PDIA6 PDK2 PDK3 PDK4 PDP2 PHB1 PHF12 PHF5A PHF6 PIN4 PITRM1 PITX2 PKNOX1 PLK1 PLK4 PNN PNPT1 POGLUT2 POLA1 POLD2 POLD4 POLG POLR1A POLR1D POLR1E POLR1H POLR2I POLR2K POLR3F POLR3H POLR3K POLRMT POP1 POP5 POT1 PPIB PPM1K PPOX PQBP1 PRPF19 PRPF40A PRPF8 PTBP1 PTGS2 PUM3 PYM1 RAD9A RARS2 RBBP4 RBBP7 RBM14 RBM23 RBM25 RBM27 RBM39 RBM4 RBM8A RCL1 RCN2 RECQL5 RERE RLIM RNF20 RNF34 RNF6 RPA1 RPA2 RPAIN RPL35 RPL9 RPS19BP1 RPS2 RPS6KA2 RPS6KA5 RPS9 RRP9 RUVBL1 RUVBL2 SAP130 SAP30L SARS2 SDF2L1 SDF4 SDHAF1 SELENOF SET SETX SF1 SFPQ SIN3A SIVA1 SIX1 SMAD2 SMAD3 SMAD6 SMARCA2 SMARCA5 SMC3 SMNDC1 SNAI3 SNRPD2 SNRPD3 SNRPF SNRPG SON SOX9 SP1 SRF SRP19 SRRM1 STAT1 STAT3 SUCLG1 SUOX SUPT7L SYVN1 TAF1 TAF5L TAF6L TARS2 TBL1X TBP TBPL1 TBX2 TBX3 TDG TERF1 TFB1M TFB2M TFDP2 TGFB1I1 THAP1 TIMM10 TIMM44 TIMM9 TINF2 TOP1 TOP2A TOP2B TOX4 TP53BP1 TPX2 TSPYL1 TSPYL2 TTF2 TUFM TUT1 TXN2 TXNIP U2AF1 UAP1 UBA52 UBB UBE2C UBE2I UBN1 URB2 USP1 UTP11 UTP23 VCP VRK1 WARS2 WBP11 WDHD1 WDR3 WEE1 WTAP XAB2 XPC XPO1 XRCC1 YPEL2 YY1 ZBTB11 ZBTB20 ZBTB7B ZCCHC17 ZMYM2 ZMYM3 ZNF174 ZNF326 ZNF597 ZNF680 ZNF687 ZSCAN20
Column: supp_gkw096_nar-03505-x-2015-File018.xlsx-Target_genes_per_GO_class-PDP1
Caption: SUPPLEMENTARY DATA

Genes (43): CENPA H1-2 H1-4 H1-5 H2AC11 H2AC12 H2AC13 H2AC14 H2AC15 H2AC16 H2AC17 H2AC20 H2AC21 H2AC25 H2AC6 H2AC8 H2AJ H2AX H2AZ1 H2AZ2 H2BC11 H2BC12 H2BC13 H2BC14 H2BC15 H2BC17 H2BC21 H2BC26 H2BC3 H2BC5 H2BC9 H3-3A H3-3B H3C1 H3C10 H3C2 H3C3 H3C4 H3C7 H3C8 H4C1 H4C3 HP1BP3
Column: supp_gkw096_nar-03505-x-2015-File018.xlsx-Target_genes_per_GO_class-HIST1H2AB
Caption: SUPPLEMENTARY DATA

Genes (88): ALKBH3 APEX1 APEX2 APTX ASF1A ATM ATRIP ATRX ATXN3 BLM BRCA1 BRIP1 CCNO CDKN2D CEP164 CHAF1A CLSPN CRY2 DCLRE1B DCLRE1C DDB2 ERCC1 ERCC2 ERCC8 ESCO2 FANCA FANCB FANCF FANCM FBH1 GADD45A H2AX HAUS7 HINFP HMGB1 HMGB2 HSPA1L INTS3 KIF22 MBD4 MLH1 MORF4L2 MRE11 MSH2 MSH5 MUS81 MUTYH NSMCE1 OGG1 PARP3 PCNA PMS2 POLA1 POLD2 POLD4 POLG PRPF19 RAD51AP1 RAD54B RAD54L RAD9A RAD9B RBM14 RBM4 RECQL RECQL4 RECQL5 RPA1 RPA2 RPAIN RUVBL2 SETX SFPQ SMC3 SMG1 TDG TOP2A TP53BP1 UHRF1 UNG USP1 UVRAG VCP XAB2 XPC XRCC1 XRCC3 XRCC4
Column: supp_gkw096_nar-03505-x-2015-File018.xlsx-Target_genes_per_GO_class-MORF4L1
Caption: SUPPLEMENTARY DATA

Genes (249): ABCB8 ABCF2 ABHD10 ACAT1 ACO2 ACOT2 ACOT8 ACOT9 ACSM3 AGPAT5 AIFM1 AK2 ALDH1B1 ALDH3A2 ALDH4A1 ALDH6A1 ALKBH3 APEX2 ARAF ARG2 ARL2BP ATP5F1B ATP5F1E ATP5IF1 ATP5MC1 ATP5MK ATP5PD ATP6V1E1 ATPAF2 BAD BAK1 BAX BCKDHB BRD8 CAT CAVIN1 CDS2 CHCHD2 CHCHD3 CHKB CKB COG8 COQ10B COQ6 COQ7 COX6A1 COX6B1 COX7A2L COX8A CPT1A CS CSKMT CYB5B CYCS DARS2 DBT DHODH DHTKD1 DIABLO DLD DNAJC19 E2F1 ECSIT ENDOG ESR2 ETFA ETFB FAHD1 FDXR FH FKBP8 FOXRED1 FPGS FYN GCAT GCDH GCSH GK GLRX5 GLUL GM2A GPX1 GPX4 GRN GRPEL1 GSTZ1 GTPBP3 HADH HIBADH HINT2 HSCB HSD17B10 HSD17B8 HSPA1A HSPA1B HSPA2 IDH3A IDH3G IFI6 ILF3 IMMP1L ISCA1 ISCA2 ISOC2 IVD KIF1B KIFBP LACTB2 LDHD LETM2 LIAS MCCC1 MCCC2 ME2 MFN1 MLXIP MLYCD MMAB MMUT MON2 MRPL11 MRPL18 MRPL2 MRPL28 MRPL37 MRPL4 MRPL41 MRPL47 MRPL50 MRPL51 MRPS12 MRPS17 MRPS18A MRPS18B MRPS27 MRPS30 MRPS9 MSTO1 MTCH2 MTERF2 MTFR1 MTHFD1 MTHFD2 MTO1 MTOR MTRR NDUFA11 NDUFA2 NDUFA6 NDUFAF2 NDUFAF3 NDUFB11 NDUFB3 NDUFB5 NDUFS8 NDUFV3 OAT OGG1 OXR1 PACS2 PANK2 PARS2 PC PCK2 PCLAF PDHA1 PDK2 PDK3 PDK4 PDP1 PDP2 PEBP1 PHB1 PHB2 PIN4 PITRM1 PNKD PNPT1 POLG POLRMT PPM1K PPOX PPP2R1A PRDX5 PRKACA PRORP PSMA6 PTCD3 PTS PYCR1 QTRT2 RARS2 RHOT1 RTN4IP1 SARS2 SDHAF1 SFXN2 SFXN3 SFXN5 SHC1 SHMT1 SIVA1 SLC25A11 SLC25A17 SLC25A19 SLC25A25 SLC25A27 SLC25A28 SLC25A29 SLC25A3 SLC25A33 SLC25A35 SLC25A36 SLC25A37 SLC25A42 SLC25A44 STARD13 STARD7 STOML2 STXBP1 SUCLG1 SUOX TARS2 TFB1M TFB2M TIMM10 TIMM17A TIMM44 TIMM9 TMEM126A TMEM143 TMEM8B TOMM40 TOMM40L TOMM70 TRIM39 TRNT1 TUFM TXN2 TXNIP UCP2 UNG UQCR11 UQCRC2 WARS2 WASF1 WWOX YWHAZ ZSCAN20
Column: supp_gkw096_nar-03505-x-2015-File018.xlsx-Target_genes_per_GO_class-ABCB6
Caption: SUPPLEMENTARY DATA

Genes (277): AASDHPPT ABL2 ACLY ACSS2 ACTB ADD1 ADK AFMID AGPAT1 AGPAT5 AHSA1 AIMP2 AKAP13 AKR1B1 AKT1S1 AMD1 ANAPC11 ANAPC5 AP1S2 AP2A1 APAF1 APC APOM APPL1 ARAF ARL6IP1 ASNS ATF2 ATP6V1E1 BAD BAK1 BAX BCAR1 BEST1 BLOC1S3 BMF BUB3 CALM2 CALM3 CALR CAMK2N2 CAPN10 CASP2 CAT CAVIN1 CCNB1 CCNB2 CCNE2 CCT2 CCT3 CCT6A CDA CDC20 CDC23 CDC25C CDC6 CDCA3 CDK1 CDK2 CEP152 CEP164 CEP192 CEP57 CEP70 CETN2 CKAP5 CKB CNBP COPE COPZ1 CRYZL1 CYCS DCTN2 DCTN3 DIABLO DPP9 DTYMK DYNLL1 ECT2 EEA1 EEF1E1 EEF1G EIF1AX EIF3D EIF3F EIF4A1 EIF4B EIF4E EIF5 EIF5A2 ELOC ENOX2 EPS15 ERAP1 FAF1 FASN FBXO5 FLAD1 FPGS FTH1 FTL FXR2 FYN G3BP1 GALT GCH1 GCHFR GGCT GIPC1 GK GLRX GLUL GNAI2 GOT1 GPX1 GPX4 GSK3B GSTZ1 GUK1 GYS1 HDAC1 HGS HMGCS1 HNRNPH2 HSP90B1 HSPA5 HSPA8 IARS1 ID2 IDI1 INPP5K ITSN1 JUN JUP KPNB1 LARS1 MAP2K1 MAP3K14 MAP3K7 MAPRE1 MDH1 MLYCD MSH5 MTHFR MTOR MTR MTRR MVD MYH9 NANS NARS1 NAT1 NCBP1 NCBP2 NDE1 NEDD4 NEK2 NET1 NFKB2 NFKBIB NRDC NUCB2 NUMA1 NUP214 NUP42 NUP88 ODF2 PACSIN2 PANK1 PBXIP1 PCNT PDCD11 PDCD4 PDE4D PDZD11 PEX1 PEX7 PFDN6 PFKFB2 PGK2 PIK3C3 PIK3R3 PKNOX1 PLCG1 PLK1 PLK4 PLPP1 PNP PPIA PPP2R1A PRDX5 PRDX6 PRKACA PRKAR1A PRKCZ PRPS1 PSMA3 PSMA5 PSMB8 PSMD10 PSMD14 PSMD3 PSMD4 PTPN1 RABGAP1 RDH14 RGS3 RHEB RILPL2 RND1 RNF31 RPL10 RPL13 RPL13A RPL14 RPL18A RPL23A RPL28 RPL35 RPL9 RPLP0 RPLP1 RPLP2 RPS2 RPS24 RPS9 RPSA RRM1 RRM2 RSPH1 SCLY SDCCAG8 SET SHC1 SHMT1 SMAD2 SMAD3 SMAD6 SNRPD2 SNRPD3 SNRPF SNRPG SORBS1 SPHK2 SPRY2 SRM STARD5 STIL SUOX TALDO1 TARS1 TCP1 TK1 TOP2B TPRKB TRAF2 TRIM39 TUBB UACA UBA52 UBB UBE2C UCK2 UFD1 UGP2 USO1 VAV3 VBP1 VCL VCP VPS26B VPS35 VPS4B WDTC1 XPO1 XRCC4 ZCCHC17
Column: supp_gkw096_nar-03505-x-2015-File018.xlsx-Target_genes_per_GO_class-RPL18_1
Caption: SUPPLEMENTARY DATA

Genes (150): AARS1 ADAD2 ANKHD1-EIF4EBP3 APTX CALR CAVIN1 CCNT1 CIRBP CNBP CNOT6 CSTF1 CSTF3 CWC15 DCP2 DDX10 DDX19B DDX24 DDX41 DDX49 DDX5 DDX50 DGCR8 DHX34 DHX8 DICER1 DIS3 DKC1 DLX2 EEFSEC EIF1AX EIF4A1 EIF4B EIF4E EIF5A2 ELAVL1 ERAL1 ETF1 EXOSC1 EXOSC2 FXR2 G3BP1 G3BP2 HNRNPA0 HNRNPA1 HNRNPA3 HNRNPAB HNRNPC HNRNPH2 HNRNPK HNRNPL HNRNPM HNRNPR HNRNPUL1 HSP90B1 ILF2 ILF3 IMP3 KHSRP KRR1 LARP4B LSM1 LSM3 LSM4 MAGOHB MBNL1 MBNL2 MEX3B MEX3C MRPL11 MRPS17 NAA38 NANOS1 NCBP1 NCBP2 NHP2 NOL6 NOP56 NUCLEOLIN NUDT16 NUDT21 NUFIP1 NUFIP2 PDCD11 PDCD4 PNPT1 PPP1R10 PRPF8 PSMA6 PTBP1 PUM3 PYM1 RAD51AP1 RAVER1 RBM10 RBM14 RBM15 RBM23 RBM25 RBM27 RBM3 RBM39 RBM4 RBM42 RBM6 RBM8A RBMX RPL13 RPL14 RPL18A RPL23A RPL28 RPL35 RPL9 RPLP0 RPLP1 RPLP2 RPS2 RPS9 RPUSD2 RPUSD3 RRP9 SARNP SF1 SFPQ SLBP SLC4A1AP SMNDC1 SNRPA SNRPF SNRPG SON SRP14 SRP19 SRP9 SRRM1 TAF15 TARBP2 TDRKH THUMPD3 TIAL1 TNRC6B TRMT1 TRNT1 TUT1 U2AF1 UBR5 UPF3B XPO1 YBX1 ZCCHC17
Column: supp_gkw096_nar-03505-x-2015-File018.xlsx-Target_genes_per_GO_class-RPL18_2
Caption: SUPPLEMENTARY DATA

Genes (54): ATRIP BLM BRCA1 CCNE2 CDC25A CDC25C CDC45 CDC6 CDK2 CDKN2D CENPF CHAF1A DKC1 DTL GINS2 GINS4 HMGB1 HMGB2 MCM10 MCM2 MCM3 MCM5 MCM6 MCM7 MCM8 MRE11 NASP NUP98 PCNA PHB1 POLA1 POLD2 POLD4 POLG POLM POT1 RAD9A RAD9B RBBP4 RBBP7 RBM14 RBM4 RMI1 RPA1 RPA2 RPAIN RRM1 RRM2 SET TERF1 TIPIN TK1 TOP1 TOP2A
Column: supp_gkw096_nar-03505-x-2015-File018.xlsx-Target_genes_per_GO_class-CLSPN
Caption: SUPPLEMENTARY DATA

Genes (82): CDC40 CSTF1 CSTF3 CWC15 DDX41 DDX5 DHX15 DHX35 DHX38 DHX8 ESS2 FRG1 HNRNPA0 HNRNPA1 HNRNPA3 HNRNPC HNRNPH2 HNRNPK HNRNPL HNRNPM HNRNPR HNRNPUL1 KHSRP LSM1 LSM3 LSM4 MAGOHB MBNL1 MTREX NAA38 NCBP1 NUDT21 PCF11 PDCD7 PHF5A PNN POLR2I POLR2K PPIL1 PPP2R1A PPWD1 PRMT5 PRPF19 PRPF38A PRPF38B PRPF40A PRPF8 PTBP1 RBM10 RBM14 RBM25 RBM39 RBM4 RBM8A RBMX RRAGC SF1 SF3B2 SF3B5 SFPQ SMNDC1 SNRNP25 SNRNP40 SNRNP48 SNRPA SNRPD2 SNRPD3 SNRPF SNRPG SRRM1 TTF2 TXNL4B U2AF1 UPF3B USP39 VIRMA WBP11 WDR77 WTAP XAB2 YBX1 ZCCHC8
Column: supp_gkw096_nar-03505-x-2015-File018.xlsx-Target_genes_per_GO_class-NCBP2
Caption: SUPPLEMENTARY DATA

Genes (76): AARS1 AIMP2 COG8 CYLD DALRD3 DARS2 DHX29 EEF1E1 EEF1G EEFSEC EIF1 EIF1AX EIF2AK3 EIF2B2 EIF3D EIF3F EIF3M EIF4A1 EIF4B EIF4E EIF4G2 EIF5 EIF5A2 ETF1 HNRNPH2 IARS1 LARS1 MRPL11 MRPL18 MRPL2 MRPL28 MRPL37 MRPL4 MRPL41 MRPL47 MRPL51 MRPS12 MRPS17 MRPS18A MRPS18B MRPS30 MRPS9 NARS1 PARS2 PTRH1 QRSL1 RARS2 RBM3 RPL10 RPL13 RPL13A RPL14 RPL18A RPL23A RPL28 RPL35 RPL36AL RPL9 RPLP0 RPLP1 RPLP2 RPS2 RPS24 RPS9 RPSA RRBP1 SARS2 TARS1 TARS2 TNIP1 TRMT6 TUFM UBA52 UBB WARS1 WARS2
Column: supp_gkw096_nar-03505-x-2015-File018.xlsx-Target_genes_per_GO_class-RPL18_3
Caption: SUPPLEMENTARY DATA

Genes (51): ACD CENPA H1-2 H1-4 H1-5 H2AC11 H2AC12 H2AC13 H2AC14 H2AC15 H2AC16 H2AC17 H2AC20 H2AC21 H2AC25 H2AC4 H2AC6 H2AC8 H2AJ H2AX H2AZ1 H2AZ2 H2BC11 H2BC12 H2BC13 H2BC14 H2BC15 H2BC17 H2BC21 H2BC26 H2BC3 H2BC5 H2BC9 H3-3A H3-3B H3C1 H3C10 H3C2 H3C3 H3C4 H3C7 H3C8 H4C1 H4C3 MCM3 POLA1 POT1 RPA1 RPA2 TERF1 TINF2
Column: supp_gkw096_nar-03505-x-2015-File018.xlsx-Target_genes_per_GO_class-HP1BP3
Caption: SUPPLEMENTARY DATA

Genes (153): ACD AKAP8 AKAP8L APC APTX ARID4A ARID4B ASF1B ATRX AURKB BAZ1B BLM BRCA1 BUB1 BUB3 CBX5 CBX8 CDCA8 CDK2 CENPA CENPF CENPK CENPL CENPQ CENPU CEP164 CHD6 CHD8 CLSPN DAXX DCTN2 DCTN3 ERCC1 H1-2 H1-4 H1-5 H2AC11 H2AC12 H2AC13 H2AC14 H2AC15 H2AC16 H2AC17 H2AC20 H2AC21 H2AC25 H2AC4 H2AC6 H2AC8 H2AJ H2AX H2AZ1 H2AZ2 H2BC11 H2BC12 H2BC13 H2BC14 H2BC15 H2BC17 H2BC21 H2BC26 H2BC3 H2BC5 H2BC9 H3-3A H3-3B H3C1 H3C10 H3C2 H3C3 H3C4 H3C7 H3C8 H4C1 H4C3 HDAC1 HJURP HMGB1 HMGB2 HMGB3 HMGN1 HMGN2 HMGN3 HP1BP3 ID2 INCENP JUN JUNB JUND KIF22 KMT5A KMT5C MBD4 MCM2 MCM3 MCM7 MECP2 MIS12 MKI67 MLH1 MPHOSPH8 MSH5 MSL3 NCAPD2 NDE1 NEDD4 NEK2 NOL6 NUFIP1 NUP43 NUP98 OIP5 PBX4 PCNA PIF1 POLA1 POT1 PPP1R10 PPP2R5A RBBP4 RNF20 RPA1 RPA2 SGO1 SIN3A SKA2 SMARCA5 SMC3 SPAG5 SPC24 SPC25 STAG2 STAG3 SUMO2 SUMO3 SUN2 SUV39H1 TCP1 TERF1 TIGD3 TINF2 TIPIN TMPO TNKS TOP1 TOP2A TOP2B TP53BP1 UBE2I WAPL XPO1 XRCC4 ZWINT
Column: supp_gkw096_nar-03505-x-2015-File018.xlsx-Target_genes_per_GO_class-MORF4L1_1
Caption: SUPPLEMENTARY DATA

Genes (146): AARS1 ACD AEN AIFM1 ALKBH3 APC APEX1 APEX2 APTX ARNT ASF1A ASNS ATF4 ATG9A ATM ATRIP ATRX ATXN3 BAX BAZ1B BLM BRCA1 BRIP1 CAT CCNA2 CCNO CDK1 CDKN2D CEP164 CHAF1A CHEK2 CLSPN CRKL CRY2 DAXX DCLRE1B DCLRE1C DDB2 DDIT3 DERL1 DERL2 DERL3 DTL DUSP10 DUSP19 EIF2AK3 EPAS1 ERCC1 ERCC2 ERCC8 ESCO2 ETV5 FADS1 FANCA FANCB FANCF FANCM FBH1 GADD45A GPX1 GPX4 GSK3B GTSE1 H2AX HAUS7 HDAC6 HERPUD1 HIF1A HINFP HMGB1 HMGB2 HSPA1L HSPA5 INSIG1 INTS3 JUN KIF22 MAP3K9 MAPK9 MBD4 MBIP MCM7 MICA MLH1 MORF4L2 MRE11 MRPS9 MSH2 MSH5 MUS81 MUTYH NEDD4 NSMCE1 NUAK2 OGG1 OS9 PARP3 PCNA PGAP2 PMS2 POLA1 POLD2 POLD4 POLG PPP1R15B PRDX5 PRDX6 PRPF19 PYCR1 RAD51AP1 RAD54B RAD54L RAD9A RAD9B RBM14 RBM4 RECQL RECQL4 RECQL5 RPA1 RPA2 RPAIN RUVBL2 SESN1 SETX SFPQ SLC11A2 SMC3 SMG1 TDG TIPIN TOP2A TP53BP1 UACA UBR5 UHRF1 UNG USP1 UVRAG VCP WFS1 XAB2 XPC XRCC1 XRCC3 XRCC4
Column: supp_gkw096_nar-03505-x-2015-File018.xlsx-Target_genes_per_GO_class-MORF4L1_2
Caption: SUPPLEMENTARY DATA

Genes (117): AKAP8 ANAPC11 ANAPC5 APC APP ASPM AURKA AURKB BLM BUB1 BUB3 CCNA2 CCNB1 CCNB2 CCNF CCNG1 CCNG2 CCNK CDC20 CDC23 CDC25A CDC25C CDC6 CDCA2 CDCA3 CDCA8 CDK1 CDK2 CDKN2C CDKN2D CDKN3 CENPA CENPF CEP162 CEP164 CEP55 CETN2 CETN3 CIT CKAP5 DCTN2 DCTN3 DLGAP5 DNM2 E2F1 ESPL1 FBXO5 GADD45A GTSE1 HAUS7 HINFP INCENP KATNB1 KIF11 KIF18A KIF20B KIF22 KIF23 KMT5A KPNA2 LATS1 LMLN MAP2K1 MAPRE1 MIS12 MPHOSPH9 NCAPD2 NDE1 NEK2 NOLC1 NPAT NUDC NUMA1 NUP43 NUSAP1 OIP5 PLK1 POLA1 PPM1D PRC1 PSMA3 PSMA5 PSMA6 PSMB3 PSMB8 PSMC3 PSMD10 PSMD14 PSMD3 PSMD4 PSMD5 RUVBL1 SACK1D SGO1 SIRT2 SKA2 SMC3 SPAG5 SPC24 SPC25 STAG2 SUN2 TAF1 TERF1 TIPIN TNKS TPX2 TTK TUBB TUBB3 TXNL4B UBA52 UBB UBE2C UBE2I WEE1 ZWINT
Column: supp_gkw096_nar-03505-x-2015-File018.xlsx-Target_genes_per_GO_class-SEPT2_1
Caption: SUPPLEMENTARY DATA

Genes (199): AGPAT1 AHSA1 AIFM1 ALDH3A2 ALG12 ALG3 ANP32A APEX1 APH1A ARL6IP1 ASPH ATF6B ATP2A2 BAK1 BAX BET1 CALR CALR3 CALU CANX CAT CAVIN1 CD74 CDS2 CNBP CNIH4 CREB3L2 CREB3L3 CREB3L4 CRELD2 CYP2R1 CYP2U1 CYP39A1 CYP4F12 CYP4F3 DDOST DERL1 DERL2 DERL3 DHCR24 DHCR7 DNAJB11 DNAJB9 DNAJC1 DNAJC14 DNAJC3 DOLPP1 DSE EBP EBPL EDEM1 EDEM3 EHD4 EIF2AK3 EIF5A2 ELOVL5 EMD EPM2AIP1 ERAP1 ERP44 EXT1 FADS1 FDFT1 FKBP14 FKBP8 FMO4 FOXRED2 GANAB GNAZ GOLT1B GPC2 GPRC5A HERPUD1 HLA-DMA HLA-DMB HLA-DOB HLA-DRA HMGCR HSD17B10 HSD17B12 HSP90B1 HSPA13 HSPA1A HSPA1B HSPA5 HYOU1 IKBIP INPP5K INSIG1 ITPR2 LCLAT1 LMAN2 LMAN2L LPCAT3 MAGT1 MARCHF2 MIA3 MLEC MOSPD2 MTOR NAPA NCK1 NR3C2 NSDHL NUCB2 ORMDL1 ORMDL2 ORMDL3 OS9 P4HB PACS2 PDCD6 PDIA4 PDIA6 PEBP1 PEDS1 PEX16 PGAP2 PHTF2 PIGA PIGF PIGN PIGT PIP4K2B PJA2 PLOD3 PNPLA8 POGLUT2 PPIB PRKCSH PSENEN PSMB8 PTPN1 PUM3 RAB1A RAB2B RCN2 RDH14 RETSAT RNF122 RPL10 RPN1 RPN2 RRBP1 RTN4 SACM1L SCD SDF2L1 SEC11A SEC22A SEC22C SEC61G SEL1L SELENOF SELENOK SEMA4F SET SIGMAR1 SLC33A1 SLC35B1 SLC39A1 SOAT1 SORT1 SPCS2 SPCS3 SPTLC2 SQLE SREBF2 SRP9 SRPRA SSR3 SSR4 STIM1 STT3A STT3B SULF1 SYVN1 TECR TGFBR3 TM7SF2 TMBIM6 TMED5 TMED7 TMEM50B TMEM8B TMPRSS3 TOR2A TOR3A TRAPPC1 TRAPPC6A TXNDC11 UBE2J1 VCP VKORC1 WFS1 YIF1A YIPF4 ZDHHC16 ZDHHC9
Column: supp_gkw096_nar-03505-x-2015-File018.xlsx-Target_genes_per_GO_class-PTGS2
Caption: SUPPLEMENTARY DATA

Paper: PMC4889920 (part 1 of 2)
